Paper: PMC10805001
Source: Rummagene, which extracts columns of genes from supplementary tables. Genes are given as human symbols even where the study used another organism, and not in the table's order.

Column: mmc2.xlsx-OXA1L-SILAC_IPs-Unnamed_5
Genes (431): MRPL20, HCCS, SLC25A6, CAPZB, CHCHD1, PHB2, CCT2, MRPL23, MRPL57, NDUFS5, HIGD1A, OXA1L, DAP3, SMC1B, CTSD, TIMM50, KRT2, HSD17B10, ECSIT, SUCLG1, UQCC6, TUFM, APOO, ATP5MK, DSC1, MRPL13, RPLP2, UQCC3, MRPL42, TGM3, HADHA, MYO1C, RPL13A, AP3B1, SAMM50, GHITM, GRSF1, ATAD3B, ENO1, NUCLEOLIN, MRPL50, PHKA1, LTF, ARPC3, RPS18, MAP3K7, NDUFB7, MYO1D, FDXR, ALDH1B1, JAK1, RPS17, ACAA2, MTCH2, ARPC2, SURF1, ATP5PO, NDUFAF3, NDUFB1, PRDX5, NDUFA6, TIMM21, NDUFAF4, MRPS5, C1QBP, TMED9, KPRP, SNRPE, PRPF31, NDUFAB1, PIP, VWA8, RMND1, ECHS1, NDFIP1, MRPL33, PFKFB3, U2AF2, RAB11FIP1, KRT1, AIFM1, SPTAN1, OCIAD2, YME1L1, CCT8, SUB1, MRPS14, COX15, GLRX5, SLC25A12, SLC25A15, NDUFB6, PTGES3, MAP1B, NDUFS3, DSG1, MTG1, CPNE8, MRPS21, GPD2, PYCR2, ECH1, LYZ, CHCHD3, LGALS3BP, MOB2, AGK, ACTG1, WDR77, EEF1G, DLST, ABCD3, VDAC1, SLC25A13, TMEM177, NDUFA8, MT-CO2, RPS7, MRPL28, DCD, HSP90AB1, NDUFB3, PGAM5, MRPL44, CCT6A, CPVL, RBM10, NDUFB9, CALR, ACADM, HSPD1, MRPL11, TCP1, EEF2, TIMM9, RPS25, SHMT2, MRPL18, GSTO1, HSP90B1, NNT, ATP5PD, CALML5, DNAJC19, TAMM41, XIRP1, COA3, LYPLA1, PRMT5, ATP5PB, CDSN, TIMM44, MALSU1, RPS16, HAX1, IMMT, PHB1, IGF2BP3, CS, RPLP1, OCIAD1, SFXN1, MRPL32, SLIRP, MRPS34, LETM1, CSTA, PRDX3, ECM1, MCU, CNPY2, TXNDC12, MRPS12, MRPS15, MRPS33, MPC2, NDUFS2, SSBP1, STOML2, CLPB, NDUFS6, RPN2, ATP5F1B, TOMM22, TOMM40, RDH13, MTHFD1L, MRPL2, YBX3, SHROOM3, TMOD3, GAPDH, SRSF3, PMPCB, ALG13, MRPL3, NDUFB4, COX5B, PRDX1, FAM162A, TXN, CAPZA1, MRPL10, EIF4B, MRPL55, CCT5, PLD3, MRPL19, HSPA5, MRPS27, MRPS18B, TMED10, COX11, SLC25A1, MRPL4, CCT7, MRPS16, ACAD9, SEC63, ACO2, SDHB, SLC25A3, HADHB, NDUFS8, HADH, NDUFA9, MRPS10, MRPL58, KPNB1, IDH3B, HIGD2A, NDUFV1, MRPL14, RPL11, CANX, YBX1, UQCRH, MYH10, DSP, ERP44, RPS5, ALDH2, MRPS24, PDIA4, CYC1, MRPL53, RPL14, TIMM17B, SFXN3, MRPL54, STK38L, FLNA, CLNS1A, SLC25A24, MRPL27, MRPL46, TIMMDC1, RPL3, SFXN4, MRPS9, PTMA, COX20, MYL6, MRPS31, NDUFB11, BCLAF1, ACTR3, NDUFB8, OAT, NDUFS1, MRPS18A, COA1, MRPL52, SPG7, STK38, ACAT1, MRPS18C, CCT3, P4HB, ACTR2, MRPL16, DBN1, MRPL15, SYNCRIP, RPS28, RPSA, MRPS30, MRPS11, RIOK1, MRPS23, RPL15, MRPS26, ABCB7, MYO1B, RPS21, NCCRP1, COX4I1, IGF2BP1, CPT2, MRPS7, RPL18, APOD, HSPA9, SPTBN1, RPS11, NDUFA5, NDUFA13, MRPS25, MTX2, MTX1, UQCRC1, ATP5F1D, MRPL45, EIF6, MRPL30, DHX30, SCO2, HNRNPU, SERPINB12, NDUFS7, MT-ND5, ANKFY1, DHODH, MRPL47, MRPL17, MTERF4, GATD3, LGALS7, TMED3, TMEM126A, DLAT, TIMM17A, MRPL40, MRPL41, UQCC1, NDUFB10, ATP5F1A, COX6B1, MRPL37, GRN, ATAD3A, MRPS35, MRPL9, SLC25A5, PRDX2, HINT2, TAB1, MRPL51, COX7A2, MYH9, GADD45GIP1, TIMM13, SCO1, ARG1, ERH, TMEM70, AURKAIP1, SLC25A10, GLS, NDUFA10, TCOF1, DNAJC11, MRPS28, IGF2BP2, JUP, ETFA, AZGP1, MRPL43, PTCD3, CASP14, RPS3, DLD, PPIF, SUPV3L1, SLC35A4, HSPB1, RPL4, IDH3A, LCN1, UQCRC2, NSUN4, SDHA, OTUD4, S100A10, RPS3A, RPS19, HNRNPK, CSMD3, RPS2, MRPS2, MRPL22, SLC25A11, ATP5F1C, AKT2, IGL, MDH2, NPM1, S100A9, STARD9, TRAP1, MRPL34, PARL, MRPL48, MRPS22, MRPL21, C2orf72, PDF, NDUFAF2, MRPL49, SLC25A4, RPL24, MRPL24, FABP5, HSP90AA1, CCT4, MRPL35, VDAC2, RPS8, CBLN4, NSF, COX5A, MTRES1, SMIM26, TIMM8B, MRPL1, LRPPRC, MRPL39, MRPL38, GOT2, MRPS6, AFG3L2

Column: mmc3.xlsx-TMEM126A-SILAC_IPs-Unnamed_5
Genes (426): SLC25A13, HSD17B4, KGD4, LIN7C, KPNB1, MRPL48, SCYL2, MTX1, LANCL1, ACADVL, RTN4, CAT, HIGD1A, ECHS1, PIP, TLN1, TRAP1, ATP5MK, IDH3A, PGRMC1, LEPR, JUN, EIF2S1, GLS, WFS1, TUBB, CAPRIN1, TMEM256, DCD, RABGAP1, VMA21, SKP1, MRPS28, RMDN3, UQCRC1, DNM2, TCOF1, CKAP4, BSG, PDHA1, DAP3, TIMM13, SEPTIN11, TF, ECM1, FASN, MRPL50, GSDMA, PRDX4, YWHAZ, SDHA, TFRC, NDUFS6, TIMM8B, EWSR1, MRPL43, FABP5, DCTN2, AK3, CLPX, TFG, DAD1, MRPS7, RACK1, SEC23IP, NDUFB1, SEC61G, RPS21, NDUFA13, ENO1, DNAJC19, MRPL1, MRPL12, CSTA, RAB6B, RPS3, SEPTIN9, DDOST, VAPB, MRPS23, MRPL34, VDAC2, MIF, YME1L1, MAN2A1, KRT18, HK1, COXFA4, NUCLEOLIN, TOMM40, RPS3A, DHX30, NDUFA8, LYZ, VDAC3, RPS20, ACBD5, ACTN4, PHB2, LETM1, DLAT, TMEM126A, TMED10, MRPS14, DARS2, SSBP1, PRSS3, ATP5F1C, VAPA, MTPAP, TIMMDC1, ATP5F1B, SEC31A, AKAP12, SCO2, MRPS18B, COX5B, IARS1, PCMT1, MARCKS, AGPS, SDF2L1, KIF5B, RPL12, MARCKSL1, ACO2, DIABLO, CAP1, RPS28, DSP, GPD2, MRPL22, SNRPA, RNF20, HNRNPA0, COX20, TIMM44, ETFB, COX7A2, SPATA16, PNPT1, PARP1, KPLCE, SNRPD3, AHNAK, ACSL4, GOLGA2, APOO, CKB, NNT, NDUFB5, KARS1, MRPS6, MRPL49, BLTP1, ATP5PO, GLIPR2, PLOD1, SEC22B, TMX1, ARG2, GOT2, RPL22, NDUFS2, DDX1, ATP5F1D, RNASET2, SLC25A11, COX6B1, NDUFB10, GGCT, STOML2, RTCB, TIMM8A, TIMM21, CALML5, CDSN, TIMM50, YWHAE, ATP5PB, S100A8, HDLBP, RPS25, NDUFB11, RPN1, UFD1, LGALS3BP, CHCHD1, SRP14, PMPCA, RUVBL1, NDUFA5, CANX, SLIRP, DYNC1I2, SERPINH1, RPS18, TOMM70, VCP, TOMM22, CNIH4, SUPV3L1, CFL1, MMAB, PRRC2C, HSPA8, HTRA2, CHCHD3, SCP2, PPIB, PFDN2, PDHX, ABCD3, MRPS25, PHB1, NUP98, ACAT1, CMC1, ACOT13, SCFD1, PGAM5, OAT, DSG1, TUFM, PDIA6, HSPA4, MRPL53, RPS14, ENAH, TMED2, MRPL39, MRPL14, MTHFD1L, RPL11, KPRP, NDUFB6, HAX1, ZYX, OGDH, HMOX2, CS, MAP1B, JUP, ACAD9, PAICS, CALD1, UQCRB, KLC2, ESYT1, RAB6A, DLST, OSBPL8, PFN1, UTS2, LMAN2, DST, AFG3L2, ATP5PD, PARG, CAD, CYB5B, ALYREF, HDDC2, ATP5PF, ALDOA, MRPS22, NDUFB8, TIMM10B, LRPPRC, TMF1, PDIA3, HNRNPK, TOMM6, PRDX3, SRSF2, MDH2, PTPMT1, DSC1, SPTLC1, NUP93, GEMIN2, NDUFS8, RAB5C, FKBP8, ALDH1B1, PYCR2, CENPF, UQCRC2, CYB5R5, NOLC1, VDAC1, TIMM10, PITRM1, NDUFB9, ATP5ME, HADHA, MT-CO2, SLC25A3, RPLP2, PRDX1, C1QBP, PDHB, TIMCC, HNRNPA3, GLG1, HSP90B1, GAPDH, COX7A2L, KTN1, HNRNPU, SULT1A2, ATP5IF1, SEC24C, IMMT, COX4I1, LAMTOR4, RPL23, SRSF1, SLC1A5, PMPCB, RPL13, P4HB, OPA1, SFXN4, METTL6, APOA1, NDUFAF3, MRPL46, GEMIN4, IDH3B, DEK, NDUFS1, LAMB1, PLTP, DLD, NUP155, PON1, NPM1, HADHB, PNPLA6, BASP1, POLG, ATP6V0C, NUDC, ALDH18A1, EEF1G, CLPP, RPSA, IPO9, NDUFAF4, MGST3, TIMM9, MYH9, ALDH7A1, IGF2BP1, NDUFC2, HSD17B10, TMEM115, ARG1, RDH13, TGM3, COX5A, SNRPD2, HSPA5, ECH1, TGM1, HSPE1, PKP1, RPL30, ETFA, ATP5MG, HSPD1, COA7, POLRMT, LONP1, IDH2, NDUFS3, HSPA9, DBT, EPRS1, DNAJA3, SLC25A1, OSBPL1A, SHMT2, DNAJB11, CCT4, MRPS35, FHL1, CYC1, TBC1D10C, TMEM70, FAM162A, NDUFB3, AIFM1, MTX2, PLEKHA7, G3BP2, G3BP1, ATP2B4, STUB1, NFKB2, NDUFV2, HACD3, HPX, NDUFA2, GEMIN6, PRKCSH, TOP3B, CASP14, RAE1, PLP2, TOMM20, CLPB, NDUFB7, PCSK1N, NDUFB4, UBE2K, ATP5F1A, NMT1, TMEM160, SFXN1, COA3, ERH, AMOT, DDX17, TFAM
